Paper: PMC12308539
Source: Rummagene, which extracts columns of genes from supplementary tables. Genes are given as human symbols even where the study used another organism, and not in the table's order.

Column: ActaDV-105-41100.nxml-Table_I-Gene
Genes (13): ABCA12, ABHD5, ALOX12B, ALOXE3, CERS3, KRT1, KRT10, KRT2, NIPAL4, PNPLA1, SDR9C7, SPINK5, TGM1
